Paper: PMC8403584
Source: Rummagene, which extracts columns of genes from supplementary tables. Genes are given as human symbols even where the study used another organism, and not in the table's order.

Column: mmc1.docx-1-
Genes (30): COL10A1, COL11A1, COL11A2, COL14A1, COL15A1, COL16A1, COL17A1, COL18A1, COL1A1, COL1A2, COL20A1, COL21A1, COL22A1, COL24A1, COL27A1, COL3A1, COL4A1, COL4A2, COL4A3, COL4A4, COL4A5, COL4A6, COL5A1, COL5A2, COL5A3, COL6A1, COL6A3, COL7A1, COL8A1, COL8A2
